Paper: PMC11977051
Source: Rummagene, which extracts columns of genes from supplementary tables. Genes are given as human symbols even where the study used another organism, and not in the table's order.

Column: 18_2025_5678_MOESM1_ESM.docx-2-Genes
Genes (18): RELA, LAMB1, CDH1, FGF2, WT1, GDNF, COL6A1, ITGA5, CTSZ, CAPN1, BAX, SPARC, TNC, THBS1, VWF, HTRA2, SOX9, FN1
